Paper: PMC4884574
Source: Rummagene, which extracts columns of genes from supplementary tables. Genes are given as human symbols even where the study used another organism, and not in the table's order.

Column: BRB3-6-e00491.nxml--Primer_probe_set
Caption: Dopaminergic cultures were harvested at DIV**2**  Primer/probe sets used in qRT‐PCRGAPDHForward primerReverse primerProbeHPRT1THDATVMAT2Drd1Drd2Ptx3Nurr1FOXA2LMX1AOCT4PAX6forward primerNKX2.2KORMORDOR
Genes (12): FOXA2 GAPDH HPRT1 LMX1A NKX2-2 OPRK1 OPRM1 PAX6 POU5F1 SLC18A2 SLC6A3 TH
